Paper: PMC12552692
Source: Rummagene, which extracts columns of genes from supplementary tables. Genes are given as human symbols even where the study used another organism, and not in the table's order.

Column: 41467_2025_64480_MOESM1_ESM.pdf-0-TPI1
Genes (43): PPIA, CCT4, HSPH1, HNRNPK, STIP1, CCT8, IMPDH2, GANAB, LDHB, GART, EZR, P4HB, PFKP, TPM4, ACTA1, LDHA, LRPPRC, TPM3, NUCLEOLIN, CSE1L, ANXA5, HYOU1, ASS1, PRDX1, RPS3A, CCT7, ACLY, LMNA, NPM1, HSPA4, TXNRD1, SERPINH1, TRAP1, GPI, EEF1A2, AARS1, ANXA1, RACK1, PLIN3, VCP, CALR, PABPC1, EEF1G

Column: 41467_2025_64480_MOESM1_ESM.pdf-1-VARS1
Genes (43): FSCN1, HNRNPA1, TFRC, MTHFD1, MDH2, RPL7A, MB21D2, RPL7, IQGAP1, RPS4X, PSMD2, CCT6A, RPS3, NME2, SLC3A2, PABPC4, PGAM1, YBX1, CANX, RPS7, HMGB1, TUFM, RPL3, PHB2, G6PD, TARS1, GSTP1, HSPB1, TUBB6, TAGLN2, PARP1, CCT5, TCP1, CCT3, RPN1, PAICS, CFL1, KRT7, PRDX6, RPL4, XPO1, IPO5, YWHAE

Column: 41467_2025_64480_MOESM1_ESM.pdf-2-YWHAZ
Genes (43): PA2G4, MYL6, EIF2S3, ATIC, PPP2R1A, RPSA, VDAC2, FKBP4, SND1, NME1, MCM4, FH, RPL6, EIF5A, PARK7, GOT2, RUVBL1, RPL5, HNRNPA2B1, FLNA, KPNB1, DDX3X, TPM1, PLS3, IARS1, PHB1, MCM3, KRT14, HSD17B10, RPL10A, CACYBP, HSD17B4, ATP1A1, HSPA6, NSUN2, VDAC1, AHCY, EIF3B, COPB1, UQCRC2, GARS1, PFN1, PSMA7

Column: 41467_2025_64480_MOESM1_ESM.pdf-3-PPIB
Genes (41): RPL10, SLC25A3, RPS10, CLIC1, VIM, RCC2, PHGDH, HSPA4L, CKB, PCBP1, RPL8, RPS8, RDX, RPS5, TNPO1, CPT1A, KARS1, KRT6A, GDI2, RPS13, DDX17, UGDH, RAB7A, RPS2, HNRNPU, KRT5, ATP2A2, EIF4A3, CAP1, RARS1, IMMT, PSMC6, YWHAB, RUVBL2, HK1, HDGF, EIF3A, EEF1D, XRCC6, SLC25A5, NAP1L1

Column: 41467_2025_64480_MOESM1_ESM.pdf-4-RPS18
Genes (43): PCMT1, PDLIM1, LTA4H, HNRNPD, G3BP1, DDX5, SFN, HNRNPF, RPL12, BSG, QARS1, SYNCRIP, STRAP, FUS, LONP1, ZYX, FUBP1, AHSA1, EIF2S1, ERP29, WARS1, EIF4G2, PFAS, HADHA, SHMT2, PPA1, NPEPPS, GLUD1, RAB14, VPS35, PSMB5, COPA, GSTM3, CFL2, YARS1, CDK1, KHSRP, ARHGDIA, RPS17, IPO7, ESYT1, CAND1, PRMT1

Column: 41467_2025_64480_MOESM1_ESM.pdf-5-SLC25A6
Genes (43): VASP, MYH9, PDIA6, EIF2A, PCBP2, AKR1B1, HNRNPH1, YWHAG, ARF3, UQCRC1, KRT17, PGD, RPS9, RAC1, RPS6, VAT1, SSBP1, SH3GLB2, ABCF1, MCM7, CBR1, PSMD12, CDC37, GOT1, PEBP1, TTLL12, RPS14, CD44, TMPO, CS, LRRC59, KRT16, RAB1B, GFPT1, COPB2, C1QBP, YWHAQ, ANXA6, CHORDC1, MTCH2, MCM6, EIF3L, RPS20

Column: 41467_2025_64480_MOESM1_ESM.pdf-6-GMPS
Genes (43): ATP5PO, PSME2, SET, TXN, ANP32B, S100A4, PDCD6IP, NARS1, LASP1, TMED10, DLD, EMD, AK2, HNRNPM, PRPS1, PSMD7, NIBAN2, PSMA1, RPLP0, CYCS, RPS11, THRAP3, TALDO1, TRIM28, USP5, PRDX5, RPL26, MDH1, FARSB, DHX9, MCM2, MCM5, PSMC5, SEPTIN2, PSMD11, ITGB1, CAPZA1, AIMP1, OXCT1, PSMC1, PNP, BUB3, EIF3CL

Column: 41467_2025_64480_MOESM1_ESM.pdf-7-IDH1
Genes (43): GSPT1, TPT1, CAPRIN1, PSMC3, RPL15, EIF6, PTGR1, NQO1, AIMP2, DDOST, HDLBP, PSMA5, H2BC21, FDPS, BTF3, SSR4, PSMD5, ACADVL, RPL23, PSMB3, ETFA, RAB1A, RPL19, RPL21, RPS19, PSMB1, TSN, RPL17, UBA52, SMC2, SERPINB6, RRM1, SERBP1, ACAA2, NHERF1, RPS15A, PTBP1, RPN2, EIF4H, DNAJC9, CSTB, SORD, RPS16

Column: 41467_2025_64480_MOESM1_ESM.pdf-8-PSME3
Genes (43): EIF4B, RPL35, CAPG, RPL27, PYCR1, YWHAH, SUPT16H, PSMA3, ECH1, RPL13A, PSMD1, SRP68, OTUB1, DDX1, RAB5C, RBBP7, PFKM, PSMD3, HSPE1, ECHS1, APEX1, UGP2, RPL13, RPS27, PRDX3, SRPRB, RPL32, COTL1, RAD23B, ARF5, RPS23, UBAP2L, KIF5B, DDX6, RAN, RPL31, PRDX4, PPP2CB, DARS1, SNRPB, UGGT1, PSMD13, RPL23A

Column: 41467_2025_64480_MOESM1_ESM.pdf-9-HADHB
Genes (43): PSMC4, SARS1, EIF2S2, IGF2BP3, TOMM40, KPNA2, RAB10, ATP5F1C, NASP, SLC25A13, RAB2A, SLC7A5, TARDBP, PSMA2, CMPK1, CTPS1, DPP3, RPL28, CNBP, PRKCSH, ETFB, ATP6V1A, AIFM1, SBDS, PTGES3, TWF1, TPD52L2, EEF1B2, PCNA, ACAT1, BLVRB, EIF3F, SF3B2, CKAP4, TSR1, SRP14, SDHA, RPL38, SLC1A5, DDX39B, PSAT1, PSMD8, RPL18A

Column: 41467_2025_64480_MOESM1_ESM.pdf-10-ADSS2
Genes (43): SFXN3, CSNK2A1, SMS, SF3B3, SFPQ, DHX15, XRCC5, MAT2A, GPD2, ATP1B3, PSMC2, HNRNPH2, EDF1, CAPN2, PFDN2, SSB, CBX3, EIF3E, RPS12, ANP32A, HNRNPAB, TOMM34, HPRT1, BCAP31, SRSF1, TXNDC5, CNPY2, PRPF19, DCTN2, LANCL1, MAPK1, MARCKS, PTGES2, PTMA, ACAT2, BASP1, EFTUD2, DIAPH1, LBR, ACTR3, GSR, SLC25A1, RPL18

Column: 41467_2025_64480_MOESM1_ESM.pdf-11-ACADM
Genes (43): RNH1, NAP1L4, SEPTIN11, PPP2R1B, RPL11, DNAJC7, ARF4, NUDC, PPP2R2A, UBE2L3, PSMA4, GPX1, TXNDC17, CHCHD3, LARS1, ACSL3, RAP1B, RDH11, S100A10, PSMA6, ETF1, ARL6IP5, LRRC47, SCAMP3, EIF3H, DDB1, AK1, KTN1, UBQLN2, CAPNS1, DNAJC3, ANXA7, TWF2, SURF4, PAFAH1B1, IGF2BP1, SLIRP, CSRP1, SEC61A1, HAT1, UPF1, MAPRE1, ACTR1A

Column: 41467_2025_64480_MOESM1_ESM.pdf-12-SF1
Genes (38): RAB11A, DDX21, OGDH, RPL24, NANS, DLST, TPD52, KPNA4, RPL30, RPL22, PDCD6, XPO5, KPNA6, ARPC1B, MT-CO2, NAXE, ATP5PB, PUF60, CMBL, MYL9, CAST, RCN1, LGALS1, NDUFS3, ARCN1, ABCE1, CARS1, SKP1, BPNT1, MYDGF, SEPTIN9, LGALS3, FUBP3, GSTM1, RPL14, BZW1, ERGIC1, STK26

Column: 41467_2025_64480_MOESM1_ESM.pdf-13-FEN1
Genes (43): MYO1E, FARSA, LMAN2, SLC43A3, STMN1, RBM4, PRMT5, PRDX2, ILF2, SDHB, ATP5PD, API5, BID, DDX42, SRRT, RAB21, NDUFA9, RAB5A, DRG1, SRSF3, VDAC3, NACA, COPZ1, COPE, SLC25A10, PSMB4, MARS1, PACSIN3, SLC25A24, DYNC1I2, AKR1A1, SLC38A2, PSMD4, NUDT21, PSMB2, UBE2K, EGFR, MAP4, STAT3, CPNE1, UBQLN1, RPS24, USP14

Column: 41467_2025_64480_MOESM1_ESM.pdf-14-PDLIM7
Genes (43): PPM1G, PSMB6, GNAI3, EIF5, TAF15, RBBP4, LUC7L2, PLOD1, RPRD1B, TMOD3, CAPZB, SRSF2, PDXK, MAP2K1, TMEM33, CTTN, SF3A1, ALB, COX5A, ATL3, DNM1L, JUP, HSDL2, GNPDA1, SFXN1, RPS15, ASNS, SF3B1, TECR, ACTR2, IDH3B, SH3BGRL3, ATP5MG, SUB1, TMEM43, UAP1, STOM, MAP2K2, SNRPA, ALDH18A1, IDH3A, DNAJA1, RPLP2

Column: 41467_2025_64480_MOESM1_ESM.pdf-15-CYC1
Genes (42): MAT2B, MYG1, U2AF1, SAR1A, MTDH, SAE1, OXSR1, EWSR1, ZNF207, GDA, FAM162A, XPNPEP1, SEPTIN7, SMC3, RANBP1, ZC3H15, ALDOC, UBA2, RAE1, DHCR7, GSTO1, RBM39, STT3A, EIF3I, ERP44, TIMM44, DNPH1, RPS26, CALD1, APEH, EIF3D, NAPA, TXLNA, NUP155, ALDH9A1, GLS, NDUFAF2, RAB6A, TRIP13, KRT74, WDR1, SEC23A

Column: 41467_2025_64480_MOESM1_ESM.pdf-16-DNAJB1
Genes (43): COPS4, ACAD9, RPS28, ATAD3A, HK2, PYGL, IPO4, FERMT2, RPL29, PPP1CB, CTNND1, SPTLC1, EIF4E, HADH, DAZAP1, HTATIP2, RPS25, PDCD10, H2AC20, CAVIN1, TBL2, PRPSAP2, BCCIP, SOD1, H1-3, NCAPG, IARS2, ARMCX3, NDUFS2, CIAO2B, NSDHL, MTPN, TBCB, SNRPD2, ELOC, ITGA2, TMEM109, ADH5, NAA15, SSR1, CDC42, MLEC, PTRHD1

Column: 41467_2025_64480_MOESM1_ESM.pdf-17-POR
Genes (42): GNB1, EIF3M, SGTA, PIP, GNAI2, ALDH7A1, PGRMC2, SLC16A1, TMED2, LPCAT1, PDCD4, PMPCB, CYRIB, ARL3, NSFL1C, RBM25, COPG1, PFDN5, EIF3J, PYGB, HPDL, PSMG1, NDUFA10, ELAVL1, RPL27A, SNRNP70, NUDT5, NCLN, PICALM, SEC23B, PSMB7, RALB, EIF3G, IGF2BP2, RECQL, TPP2, TIMM50, ENAH, HNRNPA3, U2AF2, BZW2, ECI1

Column: 41467_2025_64480_MOESM1_ESM.pdf-18-TBCA
Genes (43): SRP19, BAG3, PPME1, NDRG1, DNM2, SLC16A3, GLOD4, SCO1, SUPV3L1, PSME1, FASN, CAT, DYNLL1, GTF2F1, CSDE1, CDV3, ACBD3, CYB5R3, FKBP10, PGAM5, NCEH1, ABCF2, GFM1, LUC7L3, RPLP1, GSTK1, ISG15, UBE2V1, KRT80, MANF, CNDP2, COX4I1, SPR, SRP72, RTN4, TGM2, ANXA11, DFFA, NCAPD2, PDHB, ELAC2, SNX1, FBXO22

Column: 41467_2025_64480_MOESM1_ESM.pdf-19-NMT1
Genes (41): DTD1, PRPSAP1, CUL4A, PAK1, COLGALT1, AP1S1, G3BP2, RPL34, IFITM2, QPRT, TSNAX, ITGA5, ADK, PGRMC1, DBI, RALA, PFN2, ASPH, VMP1, NDUFS1, CDK6, CALU, HDHD5, FTH1, MRPL15, FKBP8, CPNE3, LARP1, FAHD1, USO1, CAB39, CLIC4, RPL35A, PPP1R2B, PDAP1, CNN2, BANF1, AFG3L2, GSN, TOMM22, EPB41L2

Column: 41467_2025_64480_MOESM1_ESM.pdf-20-AP3D1
Genes (43): PSMG2, PGP, RPA1, RTN3, METTL1, OSTC, NAMPT, ANP32E, RFC3, MSH2, PNPT1, ADSL, TPP1, SUCLG1, ANXA3, MRPL12, FKBP3, IFRD1, VAMP8, ARF6, EMG1, RHOC, IMPDH1, NNMT, MOGS, ANPEP, ALDH3A2, ANXA8L1, CCDC47, CLPTM1L, SEC24C, SRM, DCD, ARL1, HNRNPUL1, PDHA1, FAU, RTRAF, EIF2B1, PGM1, CALM3, PAM16, PEPD

Column: 41467_2025_64480_MOESM1_ESM.pdf-21-PPP5C
Genes (43): SNRPE, S100A6, TRMT1, SRP54, PFDN4, NCBP1, SSRP1, PAWR, ADRM1, SLC25A11, CCDC124, MRPL11, PROCR, RTCB, THOP1, DECR1, LYPLA1, NSF, GHITM, ERLIN1, MCUR1, RPL36AL, ZMPSTE24, HDAC1, EHD1, SNRPF, NONO, SH3GL1, CLNS1A, JAGN1, VPS26A, MYO1C, CSNK2B, RPL36, ARPC2, DNAJC8, SLC2A1, AK4, OLA1, WDR77, TCERG1, ARPC4, ABCD3

Column: 41467_2025_64480_MOESM1_ESM.pdf-22-TRIM16
Genes (43): GNG12, GFUS, TOR1AIP1, NOMO2, S100A16, BCAS2, SRPK1, PSMD14, SELENBP1, CTNNA1, EIF1AX, DHFR, RAB35, PPP1CA, DCTPP1, RAB3GAP2, ILK, APRT, RO60, ARFGAP2, REEP5, NEDD8, GLO1, DNAJB12, LIMA1, HNRNPH3, VAPA, PSPH, DHX16, TMEM165, MARCKSL1, SOD2, STOML2, UMPS, DBNL, STT3B, GALNT2, SNRPA1, NEDD4L, CCDC6, PRRC1, STXBP1, TOMM70

Column: 41467_2025_64480_MOESM1_ESM.pdf-23-NUP93
Genes (43): ESD, ZC3HAV1, NDUFB10, ACSL4, FLG2, YTHDF3, MT-ATP6, IL18, ANXA4, SUGT1, IPO11, TOP1, NAPRT, MAIP1, SLC39A14, TRMT112, LETM1, CDA, PACSIN2, MCAM, ACAP1, NDUFV2, ACO1, IPO9, NUCB1, AP2B1, PPP1R7, HARS1, AP1M1, VMA21, ARPC3, HARS2, ETHE1, OSBPL9, CDK2, LMAN1, EIF2B4, ABHD14B, SARNP, AHCYL1, OSBP, URM1, NDRG3

Column: 41467_2025_64480_MOESM1_ESM.pdf-24-PLEC
Genes (43): GLRX3, UBE2M, SH2D4A, ACTL6A, NIFK, NDUFS8, S100A11, RFC4, CPSF6, EFHD2, ARHGAP1, NHERF2, SEC31A, DPYSL2, PTPA, NNT, ATP5MF, LRRC40, AGPS, SEC61B, AP1B1, CLTA, RFC2, HNRNPC, PYCR2, CUL2, VAV2, NAA50, COASY, L1CAM, ARRB1, POFUT1, EMC1, TXNL1, TES, PDLIM5, PAFAH1B3, HLA-B, DPM1, XPOT, PPAT, HPCA, SCFD1

Column: 41467_2025_64480_MOESM1_ESM.pdf-25-ITGAV
Genes (42): MRPS2, CYP51A1, MIF, PAFAH1B2, MRPS22, PIR, TM9SF2, DHPS, CYFIP2, MRPL22, CUTA, DRAP1, IFI30, USP39, GRPEL1, NDUFA12, NPLOC4, LZIC, AMPD2, DAP3, FOLR1, USP11, PPP1R12A, UBE2I, TTC1, MATR3, PPP3CB, HTRA2, RAP1GDS1, PITPNB, ARL8B, GPS1, COPS2, DDX46, STAT5B, LAMP1, PTGES, CIAPIN1, HACL2, PRKACA, LTF, ATXN2L

Column: 41467_2025_64480_MOESM1_ESM.pdf-26-TRA2B
Genes (42): NDUFB4, ATP1B1, HSPBP1, DHCR24, AIFM2, PLOD3, CD47, LYPLA2, BAIAP2L1, SLC29A1, STX4, MRPS34, CYB5R1, RBM8A, SUCLA2, NAA25, SF3A2, PALS2, CTSD, YARS2, MRPL19, TMCO1, NAT10, SEC63, UFC1, SRSF6, CLIC3, CUL1, SYNGR2, DNAJA3, ALYREF, CLPB, AASDHPPT, CSK, SMC1A, BAG2, KRAS, HM13, EIF4G1, DDX25, TCEA1, DDX27

Column: 41467_2025_64480_MOESM1_ESM.pdf-27-NLE1
Genes (41): PES1, PREP, PVR, PTDSS1, COMT, THUMPD1, HACD3, APMAP, GRN, UCHL5, DENR, NDUFAF4, TMEM97, SERPINB1, CELF1, XPO7, TMEM126A, KIF15, DDB2, IMPA1, EXOSC2, PPID, RHOG, MTX1, SNRPD3, SEC24D, DIS3, MRPS23, FHL1, TMUB1, CIAO1, DUT, FXR1, NUCKS1, BYSL, TMEM167A, PGM2, GET3, GMPPA, SULT1A1, UCHL3

Column: 41467_2025_64480_MOESM1_ESM.pdf-28-MMS19
Genes (43): PXN, KDELR2, SLC27A4, ABCB7, HIC2, NTMT1, VPS13D, NDUFB11, CISD1, RPAP3, RPP30, FAM50A, DLAT, RPS21, PSMD6, PEX3, OR5AC2, PLP2, RELA, TMX1, SIGMAR1, LZTR1, MRRF, ATP6V1B2, MTHFD1L, PRKCB, CRIP1, RPL37A, ATP6V1G1, MRTO4, NCAPH, SDHC, SNRPG, MRI1, PSMD10, DDT, NT5C2, MRPL38, FASTKD4, DDX18, PPP6C, AIP, SRPRA

Column: 41467_2025_64480_MOESM1_ESM.pdf-29-RSL1D1
Genes (43): GTF2H4, P4HA1, NT5DC1, SAMM50, CD55, MRPS27, RANGAP1, SEPTIN10, VTA1, RABL2B, LIMS1, PINK1, TRMT10C, MRPL3, HMOX2, OXA1L, HMGB3, UQCR10, PSAP, GRB2, TMA7, MSTO1, OGFR, PCNP, PRPF6, RAB9A, ERO1B, NLN, BMP7, MAPK14, ZNF622, ATAD1, DNAJB11, RPS6KA4, UBE2NL, THUMPD3, GGPS1, RER1, CLUH, ATP5IF1, COX15, LAP3, DYNC1LI2

Column: 41467_2025_64480_MOESM1_ESM.pdf-30-CFLAR
Genes (27): SERPINC1, AHNAK, ARHGAP35, SEMA6D, PIGS, RNPEP, SMC4, HNRNPR, HCCS, GALK1, AAAS, UPK1A, DRG2, BMPR2, HSD17B7, ISOC1, ADO, HMGA1, MGST1, CDK11A, POLR2E, LSM8, ZNF638, MORC4, MYOF, PUS7, TTC38

Column: 41467_2025_64480_MOESM4_ESM.xlsx-Fig_5a_IP-MS-data-Gene_Symbol
Genes (1479): PHGDH, MCM5, ATXN2L, PPP2R1B, EIF3I, RPL24, BRI3BP, HDAC1, LMNA, UBE2K, SEC63, BSG, SSRP1, PPP2R2A, PSMB7, CYP51A1, ACAA2, VAMP8, PALS2, RPS6, PRDX5, ACTB, ITGA5, SSR1, TIMM44, EEF1G, YWHAH, PSMA4, DDT, PRDX3, PABPC4, UGGT1, U2AF1, SERPINC1, LONP1, GRB2, SAR1A, DNAJA3, RPN1, PDIA6, THUMPD1, TECR, ANXA7, SH3GL1, RPL23, ENAH, EIF2B1, CAND1, NCLN, ELP4, TRIM16, IPO11, UAP1, HNRNPH3, PCBP2, SYN1, MRPL38, IMPDH1, HCCS, UBE2I, PPP1R12A, MRPS22, CLTA, ADH5, ANXA8L1, GSN, MIF, SSBP1, AAAS, PXN, JAGN1, EEF1B2, MYDGF, PSMD13, XPO5, RAB11A, THRAP3, ELOC, RPS13, ABCD3, CFAP184, UPK1A, CBR1, PTGES, CARHSP1, PPAT, HSPA8, CLCN4, FKBP8, SRPRA, CUTA, EIF4A1, TARS1, GHITM, G6PD, CPS1, GSR, IGF2BP1, SYNCRIP, PRMT5, LIMA1, CNPY2, RPSA, METTL1, NAA50, TXNL1, CPNE3, DECR1, VCP, MSTO1, BAG2, DBNL, PTRHD1, PSMC2, C10orf120, DAZAP1, TMED10, PRKCB, RO60, KRT80, RFC2, SERPINB6, CHORDC1, GFUS, ACTR2, MFSD1, PAWR, YARS1, MAIP1, CTTN, UBAP2L, PSMA3, RPL17, PSMC5, PDIA5, PSMA7, RPL12, PAM16, RPL15, CTNND1, SNRNP70, LYPLA1, PABPC1, UBE2M, IPO4, NSUN5, EDF1, PCDHGC4, HSPA9, ARF4, SNRPB, RPLP0, DIAPH1, STAT5B, TMOD3, SDHA, ARPC2, HADHA, GSTM3, CCDC13, P4HA1, YARS2, CACYBP, SF3B2, ACAD9, PRPSAP2, RAB2A, AARS1, SERBP1, RAB1B, DYNLL1, PPME1, ALDOA, RPL18A, RPS12, FAM50A, HK2, PGLS, TUBA1A, VPS26A, TES, CLPB, RFC4, BMP7, EXOC3L4, EMC7, NDUFA9, RPL6, CALU, API5, PYGL, LRRC40, RALB, KPNB1, RPL36AL, RELA, SLIRP, RSL1D1, EIF4G2, PCBP1, NMT1, GTF2H4, SEMA5B, BUB3, NAP1L4, PIR, ARPC1B, MAP2K2, SNRPE, NUCB1, DSP, SMS, OR5AC2, RPL8, TRIM28, APEH, CSDE1, RPL38, AGPS, ETHE1, ETFB, RPAP3, PSME1, RANBP1, TAGLN2, PGM1, TAB1, ALDH9A1, GOT1, NUP93, AIFM1, CDC5L, CYB5R3, ATP5MF, TARS2, PTGES2, TCEA1, MYL6, RPS8, ALYREF, NSUN2, ARPC3, KIF15, CLUH, GFM1, PSMD12, RPL4, OSTC, TTC1, SLC25A24, NCBP1, CLPTM1L, DYNC1LI2, TMEM43, SF3B3, DYNC1I2, UBE2V1, H1-3, KRT2, SRSF6, RPRD1B, HSPA4, HMGB1, YWHAB, BASP1, EPB41L2, HSD17B4, SEC61B, SLC39A7, RPL37A, ITGB1, ITGA10, DHFR, ILK, ARRB1, PLP2, EXOSC2, GSTO1, EZR, LANCL1, PRDX4, MAP4, PSMA2, PSMD4, CDC42, PICALM, NAT10, LMAN1, MYH9, NPLOC4, SUPT16H, HNRNPF, ADSL, RRM1, SFXN3, AP1S1, CCT6A, HSPBP1, KRT17, RPS11, CAPZB, TUBA1C, RER1, PLOD1, PPP1R7, RPL3, EHD1, MCAM, RPL36, ARF5, GSPT1, COX4I1, PES1, RPS9, EIF1AX, VDAC2, UBE2NL, PKM, RACK1, NUP155, STT3B, SNRPF, ASS1, RPL13, FTH1, PTPA, EIF3M, EGFR, SIGMAR1, PPP2R1A, THOP1, TARDBP, METTL16, AHCYL1, LTA4H, PPP3CB, HMOX2, ATP5F1B, EIF3CL, AHSA1, ANK3, SFPQ, CDK2, RAB5C, APRT, EIF3G, CFL2, HNRNPA1, ATP6V1G1, CAT, ACTA1, ZNF207, DDX25, UCHL3, XRCC5, CIAO2B, TBCE, SCFD1, AIFM2, TPI1, DNAJB12, MRPL11, AFG3L2, SEPTIN7, CRIP1, SKP1, ADK, TXN, ARPC4, MARCKS, FBXO22, DBI, DNAJB1, SDHC, GPI, HDHD5, ERGIC1, SEC23A, NLE1, SEPTIN11, ARL8B, PSMB3, HSD17B10, DDOST, MRPS27, CCT7, SEC31A, WDR1, ZC3HAV1, LIMS1, TPM1, HNRNPA3, SNRPA1, CMBL, RALA, RPS3A, AIMP1, H2AC20, XPOT, NSF, L1CAM, S100A16, GDA, EIF2S3, SRP14, ADO, FH, SOD2, SEC22B, MOB1B, APEX1, AK2, TMUB1, RPS4X, IL18, AIMP2, EIF4G1, GSTP1, NT5DC1, ACSL3, NPM1, RPL31, HNRNPK, RAB5A, HNRNPM, GSTM1, RPL13A, DDX17, SLC25A3, DUT, COPS2, PDHA1, SH3BGRL3, LUC7L3, EFHD2, SH3GLB2, BTF3, DDX18, DCD, STT3A, POFUT1, SPR, S100A10, PLOD3, GALK1, CDC37, HSPA1B, ACTN1, PSMB4, RAC1, DCTPP1, CDK11A, RPS18, CSTB, PITPNB, RPS10, TPM3, DRG1, SNRPD3, IVD, ATAD3A, ENOPH1, TSNAX, MRPL3, MRPL15, LAMP1, SND1, PGAM1, PPIB, ASB6, SEPTIN2, PNPT1, GGPS1, CMPK1, METAP2, RPL7, IMPDH2, NLN, DFFA, NUCKS1, THUMPD3, NDUFAF4, ELAVL1, PNP, PRRC1, MCUR1, SIRT3, ATP1B3, RHOG, GLOD4, RPL10A, KDELR2, ILF2, ACBD3, PSMG1, TUBB4B, OSBP, RDX, UBA2, MRPS34, PDCD10, ATP6V1B2, RAB18, EIF3L, DPM1, PGRMC1, FLG2, EIF1, EMC1, PRKACA, FKBP3, PCNA, LTF, CAPG, ZNF638, MORC4, GRPEL1, FKBP10, TXNRD1, HSDL2, OGFR, ATAD1, KRT7, MCM3, NDUFS1, IDH1, SNX1, PPP1CA, TFRC, NCAPH, AASDHPPT, VAT1, IDH3B, LMAN2, CNN2, SERPINB1, IPO9, BAG3, GTF2F1, PRMT1, UFC1, RAB7A, DRC3, SET, DLD, NHERF2, PYCR1, ATP1B1, PGRMC2, KHSRP, MMS19, TMA7, SCAMP3, HDLBP, CCDC6, DDX6, RABL3, ATL3, RAB3GAP2, DHX9, ARMCX3, ATXN2, NAA15, FSCN1, NSDHL, EIF3A, PDLIM1, KPNA2, LARP1, PGP, PSMA6, EIF3D, SUPV3L1, SLC7A5, SEMA6D, ETF1, COPB2, PFN2, FASN, NDUFB11, CYFIP2, AP1M1, TUBB2A, EIF2A, ESYT1, SLC16A1, PYCR2, PAFAH1B3, SH2D4A, APMAP, DDX1, SSR4, SRP54, NDUFAF2, TCP1, GPS1, EIF3F, COPB1, TMEM165, SMC2, GMPPA, USP14, ARCN1, SUGT1, OXSR1, MTCH2, MRPL12, BANF1, PAFAH1B1, QPRT, DHX15, HPDL, NT5DC3, SRSF3, CSE1L, MDH2, PPP1CB, SEC24D, GLS, ASPH, ADSS2, RPS27, TMEM167A, PLS3, UQCRC1, LSM8, PTMA, TMPO, TUFM, NT5C2, MGST1, RPL23A, MRRF, TXNDC17, PPA1, GNB1, NLRP14, HPRT1, SLC3A2, ACO1, IMMT, RPL22, CAPZA1, SRM, AP1B1, STXBP1, PPM1G, HNRNPD, PSMD14, ARL3, RARS1, SAE1, RANGAP1, SLC1A5, BCAS2, RABL2B, RPL35, MRPS2, RPS25, PHB1, PAFAH1B2, SULT1A1, TMX2, BZW2, SFN, HYOU1, DLAT, PRPF19, HTRA2, AHCY, CCDC124, STAT3, PSMD2, UQCR10, DNAH3, JAK1, TMEM33, KRT18, SF3A1, PSMD11, XPNPEP1, STX4, CSNK2A1, TUBB6, IFITM2, COPA, LUC7L2, PDLIM7, HADHB, SARS1, ATP5PO, HDGF, TOMM34, TUBB3, RPS6KA4, PDXK, FGF2, HNRNPH2, PSMA5, PCNP, NAA11, HMGB3, ECPAS, RPS5, YWHAE, TRIM25, PSMB5, ANXA6, PPP2CB, RBBP4, HYAL2, KRAS, TAF15, MB21D2, UGDH, UPF1, CAPN2, PVR, PPP6C, NACA, MSH2, EMG1, PSMB1, DDX5, NDUFA12, MRPL19, RPS15, MCM4, ATP5IF1, DIS3, LRRC10B, TXNDC5, BIN1, PUF60, SUCLG1, S100A11, SEC24C, MRI1, PRPS1, ATP5PD, TNPO1, TFG, PTBP1, PEX3, CLIC1, SYNGR2, RPS14, CD47, TIMM50, IGF2BP3, ACTN4, LETM1, ABCF2, VIM, UBA52, BLVRB, TPP2, UQCRC2, HNRNPR, PSMD3, CTPS1, IFI30, PMPCB, MT-CO2, UGP2, KPNA4, P4HB, GPX1, BBOF1, ZNF622, SUCLA2, MTPN, MAPRE1, MDH1, YWHAG, DHCR24, AK1, RTN3, NDUFV2, ARHGAP1, RBBP7, PTDSS1, FXR1, GLRX3, TTC38, ISG15, ATP2A2, MTMR4, MOGS, HNRNPC, RUVBL2, PDHB, SFXN1, CALM3, UBQLN1, STMN1, VMP1, HTATIP2, NDUFA10, CD55, PFDN4, MRPL22, AHNAK, CDK6, SOD1, OSBPL9, NOMO2, ATP1A1, IARS1, PDCD6IP, ABCB7, RPN2, SDHB, PRDX6, KCNH1, PRPF6, USP5, RPS16, IPO5, CPSF7, CPSF6, CALR, PSAT1, CCT4, DRAP1, PAK1, SURF4, RBM10, COTL1, PDCD6, TUBB4A, MYOF, PSMA1, G3BP2, EMD, NEDD8, SMPD4, MAPK14, LZTR1, PTGES3, GNAI3, FUBP3, ADRM1, TOMM40, LGALS1, EEF1A1, OXCT1, CLIC4, ATP5F1A, CAPNS1, AP3D1, CFL1, STX19, IFRD1, RAB6A, CCT3, RPL26, SLC43A3, GPD2, PFN1, SNRPA, CDA, PLIN3, MATR3, ACTL6A, RPL21, KRT5, FAM162A, NDUFS3, ACLY, ARHGDIA, EIF4E, ZMPSTE24, TWF2, EWSR1, PSMD8, ATP5MG, ANXA2, FARSA, ALDH7A1, SLC25A13, MTHFD1, PDE4DIP, EEF1D, TUBA4A, AK4, RPL27A, TAPBP, PDIA3, NUCLEOLIN, HNRNPA2B1, SRSF2, BMPR2, ARHGAP35, SLC25A1, RECQL5, EIF4H, HS1BP3, ANP32E, RPL14, HADH, AKR1A1, RPL32, IARS2, HSD17B7, LRRC59, SBDS, WDR77, COX5A, NME1, MTDH, CBX3, NDUFB10, GART, SRP72, PREP, FDPS, ACADVL, PGM2, MCM2, RECQL, RBM4, PRDX2, ITGA2, CAVIN1, BCCIP, ECH1, PDLIM5, FAHD2A, OR6N2, STRAP, BYSL, KIF5B, PROCR, TMED2, SLC29A1, RPL10, IPO7, TMEM232, ACAT1, BZW1, CSK, XRN2, NNT, KRT8, EPRS1, DNAJB4, CCDC47, H2BC21, YWHAQ, PGD, KTN1, CKAP4, EEF1A2, RCC2, DHX16, MT-ATP6, NUDT21, RAB1A, SI, SMC6, DNAJC3, VDAC3, RAP1GDS1, SRP19, BCAP31, PLEC, U2AF2, UBA1, SLC2A1, GRHPR, ALDOC, RTCB, SNRPG, RNPEP, DARS1, CUL4A, DNM1L, TOP1, CISD1, PEPD, SEPTIN10, PPIA, PREPL, NNMT, PYGB, SLC25A6, AIP, PSMB6, CUL1, DPP3, CAB39, NAPA, EIF3J, CLIC3, SF3B1, PFAS, DDB2, CANX, YBX1, MSN, ATP6V1A, TRA2B, NAXE, RCN1, MARCKSL1, DDB1, SMC1A, RAE1, FARSB, VMA21, CAST, NASP, HSPH1, CCT2, LYPLA2, CAP1, HSPD1, DHCR7, CDK1, ERP29, KRT9, COPS4, PARP1, EIF3H, RPLP2, SLC25A11, RPLP1, ATP5ME, ECI1, ANXA3, CCT8, PSMD6, HNRNPH1, TM9SF2, NME2, MTHFD2L, ARF6, ATP5PB, TWF1, PSMG2, HPCA, ARF3, FKBP4, ZC3H15, CPT1A, SAMM50, TPD52, RPL19, TPP1, TBCA, ALDH18A1, VPS35, RPS2, PHB2, RBM25, EIF3E, GLO1, DNAJB11, HM13, RNH1, CFLAR, CARS1, HARS1, COPE, RBM8A, PFKP, RPS15A, HMGA1, MSH5, ACTR3, COLGALT1, HNRNPL, ARFGAP2, VASP, ETFA, ZNF462, PTK2, OXA1L, MCM7, DDX46, TPD52L2, PRPSAP1, NPC2, TOMM20, CKB, TSN, OGDH, IGF2BP2, SORD, SCCPDH, SLC16A3, RPS19, LDHA, PACSIN2, FUS, PSPH, SMC4, TPM4, TTN, CLTC, TRIP13, CUL2, STOML2, NAPRT, FEN1, DNAJA1, STOM, MRTO4, HACD3, ARL6IP5, DDX39B, RPL30, NAMPT, PCMT1, DPYSL2, RPL7A, EFTUD2, DDX3X, PACSIN3, XPO7, LASP1, RTRAF, EIF2S1, MCM6, CIAO1, UBE2L3, RHOC, HNRNPU, JUP, GALNT2, ACSL4, MAT2A, LRRC8D, NARS1, ABHD14B, RPS26, ANXA4, TPT1, FAHD1, CS, ANO2, DDX42, CLNS1A, LRRC47, URM1, PUS7, PEBP1, TSR1, NPEPPS, UBA5, MRPS23, RAB21, AMPD2, PINK1, NDUFB4, EIF2S2, HIC2, MAD2L1, TRMT10C, RAB35, GNG12, ANXA11, BID, DNAJC8, ABHD16A, PTGR1, PSME3, DRG2, GDI2, PRKCSH, DNAJC7, NONO, OLA1, TRMT112, PSMD7, PSMD10, PFKM, SPTLC1, PARK7, DLST, MYL9, LRPPRC, SCO1, ALDH3A2, TMX1, RPS23, SRRT, LAP3, GFPT1, CYRIB, SERPINH1, KARS1, SPATA7, MTHFD1L, RPS6KA1, COPZ1, PSMD5, TOR1AIP1, VTA1, CHCHD3, COASY, ANPEP, MYO1C, KRT14, TCERG1, ESD, RPL5, NCAPG, PSMC6, RPL35A, KMT2C, PDK4, KRT1, IMPA1, HSP90B1, SLC25A5, FOSL1, PDCD4, RPL27, VAPA, GET3, EIF2B4, TOMM22, CAPRIN1, CNDP2, TBCB, ITGAV, FASTKD4, RPS21, CYB5R1, EIF5, TRIM29, CTBP2, ANXA5, EIF5A, POLR2E, RTN4, TXLNA, GTF2I, SHMT2, VCL, DDX21, FHL1, COX15, TMCO1, AKR1B1, RPL29, BPNT1, TKT, YTHDF3, VAV2, SRPRB, EIF4A3, GNAI2, DNM2, CTSD, RPL28, GOT2, LIN7B, PSMC1, PPP5C, SELENBP1, ATP5F1C, RPP30, ERP44, RPS7, HSPB1, HACL2, LARS1, PDIA4, ERLIN1, TMBIM6, NCEH1, PSMC3, PIP, ANXA1, LZIC, UBQLN2, KRT16, TALDO1, CNBP, DNAJC9, KRT10, CALD1, PGAM5, ZYX, GANAB, XRCC6, UMPS, ANP32A, TMEM109, BCLAF1, LDHB, ELAC2, SLC38A2, SUB1, CDV3, GNPDA1, BAIAP2L1, SF1, GMPS, DNPH1, REEP5, RPL34, HNRNPUL1, PAICS, GSTK1, DAP3, TMEM126A, STIP1, ERO1B, SEPTIN9, DDX27, NQO1, SEC23B, NTMT1, PARVB, WARS1, MARS1, CD44, RPS28, SF3A2, RAB10, DHPS, DENR, SARNP, KRT6A, CYCS, TRIM66, RPL11, DTD1, RAN, RAB14, VPS13D, HAT1, COPG1, SNRPD2, UQCRQ, PSAP, NAP1L1, IDH3A, HK1, NEDD4L, SSB, ACTR1A, RBM39, HSPA6, EIF4B, TRAP1, NUDT5, UCHL5, NDRG3, RPA1, NAA25, FLNA, MYO1E, MAT2B, GLUD1, FUBP1, RPS20, KPNA6, YWHAZ, VDAC1, CIAPIN1, RDH11, TRMT1, PSMB2, ASNS, ARL1, RPL18, CSNK2B, CYC1, HNRNPAB, RAP1B, TMEM97, EXOSC7, GARS1, AP2B1, DCTN2, NDRG1, SLC25A10, DNAJC4, ACADM, SNTG2, IQGAP1, EIF6, MANF, RFC3, RAD23B, TGM2, PDAP1, ANP32B, SRP68, HARS2, GRN, NANS, ACAT2, HSPE1, SLC39A14, MAPK1, NIFK, RPS17, CELF1, ATIC, SEC61A1, USP39, OTUB1, FERMT2, MAP2K1, NSFL1C, RAB9A, SRSF1, HSPA4L, FAU, CSRP1, NUDC, PIGS, PSMD1, LPCAT1, SQOR, EIF3B, ABCF1, SRPK1, TOMM70, MYG1, PPID, CTNNA1, USO1, SLC27A4, PA2G4, MTX1, C1QBP, NCAPD2, VARS1, CCT5, ALB, NDUFS8, ECHS1, PFDN2, EEF2, TBL2, HLA-B, POR, FOLR1, COMT, KRT74, G3BP1, ACAP1, NHERF1, STK26, PRDX1, SMC3, USP11, S100A6, NIBAN2, ABCE1, PSMC4, XPO1, SGTA, RPS24, DDIT4L, LBR, PSME2, S100A4, CPNE1, QARS1, SLC35F3, MLEC, PGK1, TTLL12, CEP250, LGALS3, RPS3, ISOC1, PPP1R2B, NDUFS2, RUVBL1, PFDN5
